Source: Rummagene, which extracts columns of genes from supplementary tables. Genes are given as human symbols even where the study used another organism, and not in the table's order.

Genes (25): ATP2B2, BDNF, CDH23, CLDN14, COCH, DIAPH1, EYA4, GJA1, GRHL2, GSDME, KCNMA1, MYH14, MYH9, MYO1A, MYO3A, MYO6, MYO7A, OTOA, OTOF, OTOG, OTOR, POU4F3, RDX, TMPRSS3, TRPA1
Column: 12940_2019_471_MOESM1_ESM.docx-0-Supplemental_table_S1_Distribution_of_allele_and_genotype_frequencies_in_the_subjects_of_Case_and_Control
Caption: 29 genes were selected as candidate SNPs and genotyped in this study. Additional file **1**  Table S1. Distribution of allele and genotype frequencies in the subjects of Case and Control. (DOCX 37 kb)

Paper: PMC6449917
